Source: Rummagene, which extracts columns of genes from supplementary tables. Genes are given as human symbols even where the study used another organism, and not in the table's order.

Genes (10): C12orf57 C2 C3 C4A C5 C6 C7 C9 CYRIB RPL10
Column: ijhrba-01-66.nxml--Unnamed_0

Paper: PMC4070107
